Paper: PMC5865946
Source: Rummagene, which extracts columns of genes from supplementary tables. Genes are given as human symbols even where the study used another organism, and not in the table's order.

Column: mmr-17-04-4874.nxml--Unnamed_0
Caption: Polymerase (cat. no. N8080241; Thermo Fisher Scientific, Inc., Rockford, IL, USA) and specific primers (**Table I**)  Sequence of primers used in reverse transcription- and reverse transcription-quantitative polymerase chain reactionGeneGAPDHAQP0AQP1AQP2AQP3AQP4AQP5AQP6AQP7AQP8AQP9AQP10AQP11AQP12MMP-3MMP-13ADAMTS-4ADAMTS-5COL2A1ACAN
Genes (19): ACAN, ADAMTS5, AQP1, AQP10, AQP11, AQP12A, AQP2, AQP3, AQP4, AQP5, AQP6, AQP7, AQP8, AQP9, COL2A1, GAPDH, MIP, MMP13, MMP3
